Source: Rummagene, which extracts columns of genes from supplementary tables. Genes are given as human symbols even where the study used another organism, and not in the table's order.

Genes (56): IFNG, STAT5A, HLA-DPA1, BCL6, STAT4, KIR3DL3, CD8A, KIR2DL4, IL21, BLK, CSF2, CTLA4, CD274, NRP1, STAT5B, LAG3, GZMB, TGFB1, TBX21, CD86, HLA-DRA, STAT1, CCR8, CD79A, MS4A4A, HLA-DPB1, PDCD1, CCR7, FOXP3, STAT6, CD3E, STAT3, IL17A, CD8B, ITGAX, CD68, CXCL9, CD1C, CD3G, CXCL10, KIR2DL1, IL13, CD19, HLA-DQB1, KIR2DL3, IL10, CD2, HAVCR2, CD3D, KIR3DL2, GATA3, CCL2, KIR3DL1, IRF5, CD163, VSIG4
Column: 10238_2026_Article_2041.nxml-Table_1-Gene_markers

Paper: PMC12872700
